Paper: PMC5791356
Gene lists read by software from the paper's tables and supplementary files (Rummagene). Names were converted to human gene symbols, whatever the organism studied; row order is not kept.

Column: 12989_2018_Article_245.nxml--Marker
Caption: Staining mix 1CD80CD14HLA-DRLive-deadStaining mix 2CD83CD40CD86
Genes (5): CD14, CD40, CD80, CD83, CD86
